Source: Rummagene, which extracts columns of genes from supplementary tables. Genes are given as human symbols even where the study used another organism, and not in the table's order.

Genes (8): PACS2 CAMTA1 ZFHX4 TRRAP SLC25A11 ACTN2 KRT9 PHF21A
Column: Table_1.docx-0-Gene
Caption: father–son duo identified eight heterozygous variants as candidate causes of autosomal dominant inherited diseases (**Supplementary Table 1**)  Click here for additional data file

Paper: PMC8042379
